Paper: PMC13786562 (part 3 of 3)
Gene lists read by software from the paper's tables and supplementary files (Rummagene). Names were converted to human gene symbols, whatever the organism studied; row order is not kept.

Column: 12864_2026_13293_MOESM7_ESM.xlsx-11_Transitions_Fig_4C-ensgene; 12864_2026_13293_MOESM7_ESM.xlsx-11_Transitions_Fig_4C-symbol
Genes (909): AAMP ABCB8 ABCD4 ABI2 ABI3 ACAP3 ACAT2 ACBD3 ACBD6 ACO1 ACOT2 ACTR3 ADARB1 ADCY3 ADCY6 ADIPOR1 ADPGK AEN AGL AGO4 AGPAT3 AHCY AIFM2 AIRIM AKAP7 AKIRIN2 AKR7A3 ALDH1L2 ALG1 ALG10B AMIGO2 AMMECR1L ANGPTL8 ANKRD36 ANKRD36C ANLN ANPEP ANXA11 ANXA7 AP1AR APC2 APH1B ARB2A ARF3 ARHGAP17 ARHGAP29 ARL6IP5 ASAH2B ASAP2 ASB6 ATF4 ATG12 ATL1 ATOSB ATP11A ATP2B3 ATP5MJ ATP6AP1 ATP6V0B ATP7A ATPAF1 ATPSCKMT ATXN2 ATXN7L3 AUP1 B3GALNT2 B4GALT3 BAG2 BAG5 BAK1 BBS2 BCAP29 BCAS3 BIRC5 BLM BMS1 BOD1 BOK BRD1 BRD2 BRD4 BRF1 BRIP1 BTBD19 BUB1 BUB3 C11orf58 C12orf75 C18orf32 C2CD2L C2CD3 C9orf40 CABIN1 CACYBP CADM4 CAMSAP2 CAMTA1 CAMTA2 CAPN5 CARD16 CASD1 CASK CASP8 CBR1 CCBE1 CCDC138 CCDC50 CCDC90B CCDC92 CCT6A CD37 CD47 CDC25B CDC42 CDC6 CDCA2 CDH2 CDIP1 CDK16 CDKL1 CDKN2A CDR2 CELF2 CENPI CEP135 CEP290 CEP55 CEP63 CERS2 CFLAR CHAD CHAF1A CHCHD10 CHCHD3 CHERP CHID1 CHKA CHN1 CHRAC1 CHTOP CIBAR1 CIDEB CIMAP3 CKAP5 CKS1B CLASRP CLDN12 CLEC11A CLIP2 CLIP3 CLK2 CLMB CMTM7 CNOT11 CNOT3 CNOT6L CNOT7 CNPPD1 CNTNAP3 COL1A2 COMMD3 COMMD9 COPS6 COPS8 COQ6 COX14 COX20 CPSF6 CREBBP CRELD1 CREM CRLS1 CSK CSMD3 CSNK2A1 CSRNP1 CTC1 CTDNEP1 CTDP1 CTDSP2 CTHRC1 CTNNBIP1 CTSB CTSF CUL2 CXADR CYB561 CYBC1 CYLD CYP26A1 CYRIB D2HGDH DAP DAP3 DAXX DCAF7 DDX1 DDX54 DENND11 DENND4B DERL2 DESI1 DHFR DHRS7 DHX8 DIMT1 DIP2A DLAT DLD DMAC2 DMTN DNA2 DNAAF5 DNAJA4 DNAJB12 DNASE2 DOCK4 DPH1 DPM1 DPP7 DUSP4 E2F4 EDC3 EDNRB EFNB2 EHD1 EHMT1 EIF2AK4 EIF4E EIF4G3 ELAC2 ELAVL1 ELF2 ELK4 ELMO1 ELP4 EMC10 EMC8 EMD EML3 ENDOD1 ENTPD4 EPC2 EPHB4 ERBIN ERH ERMP1 ETF1 ETNK2 ETV4 ETV5 EVA1C EVC EXD2 EXOSC3 EZH2 FAABTP FADS1 FAM114A1 FAM117A FAM120B FAM177A1 FAM193A FAM86B2 FAM89A FAP FASTKD2 FASTKD4 FBXL19 FBXO10 FBXO11 FBXO17 FDFT1 FGD4 FHIP2B FKBP10 FKBP4 FNIP1 FRMD4A FRYL FSTL5 FYN FZD3 GABBR2 GABPB1 GADD45GIP1 GAS2L1 GAS6 GASK1B GATA6 GATAD2B GFPT1 GGPS1 GIGYF1 GLMP GLTP GLUL GMPS GNAI1 GOLGA1 GOLGA2 GOLGA8M GOLM2 GORASP1 GPC1 GPN3 GPR176 GPSM2 GRB14 GRB2 GTF3C2 GTPBP2 GTPBP3 GUSB H3-3A HARS1 HDAC3 HDAC5 HDAC7 HDDC3 HEBP2 HECTD3 HECTD4 HES2 HEXD HGSNAT HLCS HMGB2 HMGN3 HNRNPLL HOXB3 HOXD1 HP1BP3 HSD17B10 HTATIP2 HYI ICMT IFT38 IFT74 IGFBP2 IGFBP3 IGFBP4 IKBKE IMMP2L IMP4 INCENP ING5 INHBA INIP INTS6 INTS6L INTS7 IPCEF1 IPMK IQCK IRF5 ISCA1 ISCA2 ITCH ITGB5 ITPRID2 ITSN2 JADE3 JAG2 JMJD4 JPT2 KANK3 KAT7 KCNN3 KCNS1 KDELR3 KDM3A KIAA1549L KIDINS220 KIF13A KIF16B KIF1B KIF1C KIFC2 KLC1 KLC2 KLF2 KLHDC1 KLHL2 KLHL21 KMT2D KPNA4 KRT15 KRT19 KSR1 L3HYPDH LAMA3 LAMC2 LAMP3 LARP1B LASP1 LCORL LENG1 LMCD1 LMNB2 LNPK LNX2 LONP2 LRCH2 LRRC17 LRRC47 LSM7 LTBP2 LUC7L MAF1 MALL MAP2K2 MAP3K20 MAP3K5 MAP3K7 MAPK1 MAPK11 MAPK13 MAPK14 MAPK3 MAPKAPK3 MARCHF7 MARK3 MATCAP2 MBD1 MBD3 MBNL2 MCM4 MCM8 MCU MDK MDM2 MEGF11 METTL6 METTL8 MFF MGAT1 MICAL1 MNAT1 MORC4 MORF4L2 MPI MPP1 MPRIP MRFAP1 MRFAP1L1 MRNIP MROH1 MRPL36 MRPL47 MRPL52 MSH3 MSRB3 MT1E MTA3 MTCL1 MTFP1 MTFR2 MTMR12 MTMR6 MYCBP2 MYEOV MYH11 MYLK NAA20 NABP1 NABP2 NAV2 NAXE NBPF12 NCEH1 NCKIPSD NCLN NDEL1 NDRG3 NDUFA5 NDUFAF6 NECAP2 NEK6 NET1 NETO2 NFATC1 NFATC4 NFIA NFIB NFKB1 NFKB2 NFKBIA NHERF2 NHLRC4 NINJ1 NINL NLK NOC2L NOL4L NOL9 NOP2 NOXA1 NPAS2 NPIPB11 NPIPB6 NR1H2 NSMCE2 NSUN7 NUDT16 NUFIP1 NUP155 NVL OBSCN OBSL1 ORAI3 ORMDL1 OTUB1 PAIP1 PALS2 PAPSS2 PASK PAWR PCCB PCGF3 PDAP1 PDCD2 PDE8A PDGFD PDIA5 PDLIM2 PDLIM4 PDSS1 PERP PFDN1 PGK1 PHACTR2 PHKA1 PHLDA3 PHTF1 PIGG PIGZ PIMREG PINK1 PITHD1 PKP4 PLAT PLEKHA5 PLEKHG5 PLIN3 PLPP1 PLPPR2 PLS3 PML PNISR PNMA8A PNPLA2 POFUT1 POLA2 POLD3 POLD4 POLDIP2 POLR3D POLR3G POR PORCN PPFIBP1 PPHLN1 PPIG PPIL6 PPP1R13L PPP1R2 PPP1R7 PPP2R1B PPP4R3A PRDM2 PREX1 PRICKLE4 PRKAA1 PRKAR2B PRKCD PROS1 PRPF19 PRPF6 PRXL2A PSAP PSMC2 PSMC4 PSMD12 PSME3 PSMG4 PTP4A2 PTPA PTPMT1 PTPN13 PTPN21 PTPRB PTS PTTG1IP PUM1 PURG PWWP2A PWWP3A PXDC1 PYCARD PYGO2 QSOX1 QSOX2 QTGAL R3HCC1L RAB11B RAB11FIP5 RAB14 RAB15 RAB1A RAB24 RAB33B RAB3GAP2 RAB43 RAB8B RAD51C RANGAP1 RAP1A RAP2C RASIP1 RASSF2 RB1CC1 RBBP6 RBFOX2 RBM12 RBM17 RBM25 RBMS2 RCN2 RDH10 RECK REEP4 RELA RELB REPIN1 RERE RGCC RGL2 RGS12 RHOBTB1 RIC8A RIF1 RING1 RIOX2 RIPK1 RMDN3 RNASEH1 RNF114 RNF182 RNF38 RNPEPL1 ROGDI RPE RPL36AL RPRD2 RPS10-NUDT3 RPUSD3 RPUSD4 RSBN1L RSL24D1 RSPH1 RSPRY1 RTCA RUNDC1 RWDD2A RYK SAMD10 SAMD4B SBF2 SBNO2 SC5D SCAP SCARA3 SCARF1 SCD5 SCN9A SCYL2 SDHA SEC16A SEC22C SEC24C SEMA4F SERF1B SERP1 SESN2 SESN3 SETD6 SFI1 SGCE SGIP1 SH2D5 SH3GLB1 SHANK3 SHARPIN SIGMAR1 SIRPB2 SIRT5 SKA3 SKP1 SLC10A3 SLC11A2 SLC25A23 SLC25A6 SLC26A11 SLC33A1 SLC35B2 SLC35E1 SLC35F2 SLC35G2 SLC38A10 SLC43A1 SLC48A1 SLC4A1AP SLC6A8 SLC71A2 SLC75A1 SLC7A6 SLC9A6 SLK SLMAP SMAGP SMAP1 SMDT1 SMIM11 SMIM29 SMN1 SMNDC1 SNAPC2 SNRPE SNX17 SNX18 SNX19 SNX2 SNX3 SOBP SOCS2 SOD2 SORBS3 SOS1 SP1 SP100 SP4 SPAG4 SPCS2 SPINDOC SPRTN SPSB1 SRSF9 SSH1 SSRP1 ST20-MTHFS STAMBP STK11 STK16 STK24 STK39 STMP1 STN1 STOML1 STRADA STRIP2 STRN4 STX6 SUMO3 SURF4 SYTL5 TAF6 TAF7 TAF8 TAL1 TAOK2 TAP2 TASOR2 TBC1D3 TBC1D30 TBC1D3B TBC1D3F TBC1D3H TBCD TCEAL4 TCEAL8 TCTN1 TDRP TEF TEX264 TFG TGFB2 TGIF1 THAP12 THOC7 TIMP3 TJP2 TK2 TLE5 TLK2 TM9SF4 TMA7 TMBIM1 TMCC3 TMCO1 TMEM132A TMEM134 TMEM135 TMEM139 TMEM161A TMEM201 TMEM218 TMEM219 TMEM234 TMEM250 TMEM263 TMEM47 TMEM65 TMEM70 TMEM98 TMPO TNKS2 TNS3 TNXB TOE1 TOPBP1 TOR1A TP53RK TPRA1 TPST2 TRAPPC13 TRAPPC5 TRAPPC6B TRAPPC9 TRIB3 TRIM37 TRIP10 TRIP6 TRMT1 TSEN54 TSLIG3B TTC7A TTN TTPAL TTYH3 TUT4 TWSG1 TYSND1 UBA2 UBA3 UBC UBE2E3 UBE2F UBE2J2 UBE2K UBE2N UBE2Z UBTD1 UBTD2 UBTF UNC13B UPF1 UPP1 USF2 USP11 USP12 USP18 UTP23 UTP4 VARS1 VPS11 VPS29 WDR13 WDR27 WTIP XRN2 XXYLT1 YBX3 YKT6 YRDC YWHAE YWHAH ZBED1 ZBTB1 ZBTB14 ZBTB16 ZBTB4 ZBTB47 ZC3HAV1L ZCCHC17 ZCRB1 ZDHHC6 ZEB2 ZFX ZMYM1 ZMYND19 ZNF181 ZNF219 ZNF263 ZNF367 ZNF41 ZNF467 ZNF528 ZNF544 ZNF586 ZNF609 ZNF623 ZNF76 ZNF771 ZNF776 ZNF786 ZNFX1 ZSCAN2 ZW10

Column: 12864_2026_13293_MOESM7_ESM.xlsx-17_Isoform_Switches_Fig_6-gene_id; 12864_2026_13293_MOESM7_ESM.xlsx-17_Isoform_Switches_Fig_6-gene_name; 12864_2026_13293_MOESM7_ESM.xlsx-17_Isoform_Switches_Fig_6-gene_symbol
Genes (422): AAGAB ABHD17C ACIN1 ACTN4 ADCY6 ADNP ADSL AGPAT3 AHSA1 AK2 AK6 ANKRD9 ANP32A APEH ARHGEF28 ARHGEF7 ARID1A ARID1B ARL4A ARMC9 ARVCF ASCC2 ASGR1 ATL2 ATP1B1 B3GALNT1 B9D1 BACE2 BCAR1 BCL2L12 BET1 BID BIN1 BOLA2B BOLA3 BRWD1 C19orf25 C1D C5orf24 CACNB3 CACYBP CAMK2G CAPG CAPNS1 CARHSP1 CASP3 CCAR1 CCDC25 CCDC28B CCDC90B CCNL2 CD34 CD63 CDC40 CDCA3 CDK10 CDK11B CHLSN CHN1 CHORDC1 CIC CIRBP CLCN3 CLCN7 CLIP1 CLN5 CLTC CMC1 CMTM3 CNTROB COMMD6 COPZ1 COQ6 CORO1B COX7B CPSF6 CPSF7 CSK CTNNAL1 CWC27 CYB5R3 CYCS DCP2 DDAH2 DDX41 DEAF1 DEDD DENND5A DIAPH1 DIMT1 DIXDC1 DNAJB2 DNAJB6 DOCK6 DPP3 DROSHA DSE DUSP6 DYNC2LI1 E2F3 ECHDC2 EGFL7 EHD1 EIF1AX EIF2A EIF3E EIF3I EIF4A1 EIF4G3 ELAC2 ELOB ELOC EMCN EOGT EPS15L1 ERF ERG ETFDH EWSR1 FAH FAM107B FAM111A FBXW2 FGFRL1 FHIP1B FIG4 FKBP11 FKBP15 FLNB FOXP1 FPGS FZR1 GABARAP GABPA GAS2L1 GATAD2A GFOD1 GLRX GMPPB GNAS GNB1 GNB2 GNPNAT1 GOLGA2 GPBP1 GPRC5A GPX8 GSPT1 GTF2H3 GUCD1 H3-3B HDAC7 HDGF HECTD1 HERPUD2 HEXA HIPK1 HOPX HOXA10 HOXB3 HPS1 HYOU1 IDH3B IER2 IER3IP1 IFI16 IFNGR1 INO80C INO80E INTS3 ITGB4 JMJD1C KDELR3 KDM5C KHDC4 KLHL24 KYAT3 LAMA4 LARP7 LAS1L LEMD2 LEPR LIMD2 LIMS2 LRFN4 LSM5 LTAP1 LUC7L MAN2B2 MANSC1 MAP3K12 MAP3K4 MAP4K3 MAPK8IP3 MAPKAPK3 MARK2 MATR3 MAZ MCM3AP MCM5 MCM7 MED13L MED16 MED21 MED6 METRNL MICOS10 MMP14 MOCS2 MOSMO MOV10 MRPL28 MRPL34 MTA3 MTX1 MXRA7 MYO1C NAGA NAT9 NBDY NBL1 NDEL1 NDUFA9 NDUFS1 NELFCD NEMF NPTN NR2C2 NSL1 NSMAF NSMCE2 NT5C2 NT5C3A NTN4 NUCB2 NUDCD1 NUMBL NUP42 NUP93 OCIAD2 ORMDL1 OTUB1 OTUD5 P4HA1 PA2G4 PABPN1 PALS2 PAM PDLIM2 PFDN1 PFDN6 PFKFB3 PGGHG PGM3 PHF10 PHF19 PI4KB PIGG PLAT PLD2 PML PMP22 PNKD POLR2H POLR3D POMT1 POSTN PPAN PPHLN1 PPIG PPP1R18 PPP1R7 PPP2CA PPP2R1A PPP6R3 PRPS1 PRR13 PRR29 PSENEN PSMD7 PSMG3 PTPN18 PTPRF PXN QTRT2 RAB11B RAB18 RAB2A RABL6 RACGAP1 RAD51C RAE1 RAN RANGAP1 RARS2 RBIS RBM14 RBM4 RBM42 REPIN1 RGS3 RNF167 RNF6 RPL15 RPL22 RPL23 RPL23A RPL28 RPL31 RPS19 RPS24 RPS27L RPS9 RTCA RUSC1 S100A16 SAR1B SCAMP1 SCP2 SDHA SDHAF2 SEL1L3 SELENOT SEMA6B SERF2 SET SFXN1 SGO2 SIGIRR SLC10A3 SLC25A38 SLC35A5 SLC35D2 SLC38A2 SLC3A2 SMAD5 SMAGP SMARCC2 SMN1 SNAPC2 SNRPD1 SNX11 SNX14 SPAST SQSTM1 SREBF1 SRSF5 SSH2 STRIP2 SUB1 SUPT6H TAFAZZIN TARDBP TBL1XR1 TEAD1 TERF1 THAP12 THOC5 TIMM13 TIMMDC1 TJP1 TJP2 TKT TM9SF1 TMBIM4 TMEM106B TMEM106C TMEM237 TMEM33 TMEM65 TMEM94 TNFRSF10B TNIP1 TOP6BL TP53I3 TPGS2 TPRA1 TRAF4 TRAPPC2L TRAPPC5 TRIB2 TRMT2A TSC22D1 TSEN34 TSHZ1 TXNL4A UBE2E2 UBE2E3 UBE2S UBN1 UBR5 UCK2 UFD1 UNG USP39 UXS1 VCP VRK3 WASF3 WDR18 WDR26 WDR47 WDR70 WDTC1 XYLT2 YLPM1 ZC3H18 ZCCHC10 ZCCHC14 ZCCHC2 ZCRB1 ZDHHC7 ZFAND6 ZFP90 ZFYVE1 ZFYVE19 ZNF410 ZNF436 ZNF444 ZNF576 ZNF644 ZNF706

Column: 12864_2026_13293_MOESM7_ESM.xlsx-20_NMD_Switch_Pairs-gene_id; 12864_2026_13293_MOESM7_ESM.xlsx-20_NMD_Switch_Pairs-gene_name
Genes (386): AAGAB ABHD17C ACIN1 ACTN4 ADCY6 ADNP AGPAT3 AHSA1 AK6 ANKRD9 ANP32A APEH ARHGEF28 ARHGEF7 ARID1A ARL4A ARMC9 ARVCF ASCC2 ASGR1 ATL2 ATP1B1 B3GALNT1 B9D1 BACE2 BCAR1 BCL2L12 BET1 BIN1 BOLA2B BOLA3 BRWD1 C19orf25 C1D C5orf24 CACNB3 CACYBP CAMK2G CAPG CAPNS1 CASP3 CCAR1 CCDC25 CCDC28B CCNL2 CD34 CD63 CDC40 CDCA3 CDK10 CDK11B CHLSN CHN1 CHORDC1 CIC CIRBP CLCN3 CLCN7 CLIP1 CLN5 CLTC CMC1 CMTM3 CNTROB COMMD6 COPZ1 COQ6 CORO1B COX7B CPSF6 CPSF7 CSK CTNNAL1 CWC27 CYB5R3 CYCS DCP2 DDAH2 DDX41 DEAF1 DEDD DENND5A DIAPH1 DIMT1 DIXDC1 DNAJB2 DNAJB6 DOCK6 DPP3 DROSHA DSE DUSP6 DYNC2LI1 E2F3 ECHDC2 EGFL7 EHD1 EIF1AX EIF2A EIF3E EIF3I EIF4A1 EIF4G3 ELAC2 EMCN EOGT EPS15L1 ERF ERG ETFDH EWSR1 FAH FAM111A FBXW2 FGFRL1 FHIP1B FIG4 FKBP11 FKBP15 FLNB FOXP1 FPGS FZR1 GABPA GATAD2A GFOD1 GLRX GMPPB GNAS GNB1 GNB2 GNPNAT1 GOLGA2 GPBP1 GPRC5A GPX8 GSPT1 GTF2H3 H3-3B HDAC7 HDGF HERPUD2 HEXA HIPK1 HOPX HOXA10 HOXB3 HPS1 HYOU1 IDH3B IER2 IER3IP1 IFI16 IFNGR1 INO80C INTS3 ITGB4 JMJD1C KDELR3 KDM5C KLHL24 KYAT3 LARP7 LAS1L LEMD2 LEPR LIMS2 LRFN4 LSM5 LTAP1 LUC7L MAN2B2 MANSC1 MAP3K12 MAP3K4 MAPK8IP3 MAPKAPK3 MARK2 MAZ MCM3AP MCM5 MCM7 MED13L MED16 MED21 MED6 METRNL MICOS10 MMP14 MOCS2 MOSMO MRPL28 MRPL34 MTA3 MTX1 MXRA7 NAT9 NBDY NBL1 NDEL1 NDUFA9 NDUFS1 NELFCD NEMF NPTN NR2C2 NSL1 NSMAF NSMCE2 NT5C2 NT5C3A NUCB2 NUMBL NUP42 NUP93 OCIAD2 ORMDL1 OTUB1 OTUD5 P4HA1 PA2G4 PALS2 PAM PFDN1 PFDN6 PFKFB3 PGGHG PGM3 PHF10 PHF19 PIGG PLAT PLD2 PML PMP22 PNKD POLR2H POLR3D POMT1 POSTN PPAN PPIG PPP1R18 PPP1R7 PPP2CA PPP2R1A PPP6R3 PRPS1 PRR13 PRR29 PSENEN PSMD7 PSMG3 PTPN18 PTPRF PXN QTRT2 RAB11B RAB2A RABL6 RACGAP1 RAD51C RAE1 RAN RARS2 RBIS RBM14 RBM4 RBM42 REPIN1 RNF167 RNF6 RPL15 RPL22 RPL23 RPL23A RPL28 RPL31 RPS19 RPS24 RPS27L RPS9 RTCA RUSC1 S100A16 SAR1B SCAMP1 SCP2 SDHA SDHAF2 SEL1L3 SELENOT SEMA6B SET SFXN1 SGO2 SIGIRR SLC10A3 SLC25A38 SLC35A5 SLC38A2 SLC3A2 SMAD5 SMAGP SMARCC2 SMN1 SNAPC2 SNX11 SNX14 SPAST SQSTM1 SREBF1 SRSF5 SSH2 STRIP2 SUB1 SUPT6H TAFAZZIN TARDBP TBL1XR1 TEAD1 TERF1 THAP12 THOC5 TIMM13 TIMMDC1 TJP1 TJP2 TKT TM9SF1 TMBIM4 TMEM106B TMEM106C TMEM237 TMEM33 TMEM65 TMEM94 TNFRSF10B TNIP1 TOP6BL TP53I3 TPGS2 TPRA1 TRAF4 TRAPPC2L TRAPPC5 TRIB2 TRMT2A TSC22D1 TSEN34 TSHZ1 UBE2E2 UBE2E3 UBE2S UBN1 UBR5 UCK2 UFD1 UNG USP39 UXS1 VCP VRK3 WASF3 WDR18 WDR47 WDR70 WDTC1 XYLT2 YLPM1 ZC3H18 ZCCHC10 ZCCHC14 ZCCHC2 ZCRB1 ZDHHC7 ZFAND6 ZFP90 ZFYVE1 ZFYVE19 ZNF410 ZNF436 ZNF444 ZNF576 ZNF644 ZNF706
